Source: Rummagene, which extracts columns of genes from supplementary tables. Genes are given as human symbols even where the study used another organism, and not in the table's order.

Genes (22): CTNNB1, TP53, RBP3, TENM2, HMCN1, FAT3, PCLO, FER1L6, LAMA2, COL6A5, CFAP46, CSMD1, RB1, AXIN1, COL11A1, TSC2, ADAMTS2, ARID1A, MRC2, ANKRD30A, FBN2, CACNA1C
Column: 13059_2024_3382_MOESM3_ESM.xlsx-S3e_QTL-Mutated_genes

Genes (1851): AFF4, NDUFB4, RRAS2, NAALADL1, SKIC2, ERCC4, NCK2, OLA1, TTC19, SMAD5, TMEM101, PCM1, CPLX2, KPNB1, PECR, ORC5, MRPL2, MRPS9, TPST1, CTNNAL1, ADH6, TDO2, MRPS5, UTP25, MGST2, UBE2C, LMAN2, LZTS2, FER, STON1, SCP2, RSPRY1, NFIB, ASPSCR1, SRBD1, SULT1B1, HAUS7, ITPR2, PHF3, ASGR2, CPM, ETFDH, SLC25A19, PARN, SIDT2, PEX10, FARS2, RMDN1, S1PR2, HSD17B13, TMEM97, CEP97, SLC1A2, DNAJC9, ABL1, FAF1, PDZK1, UBE2E3, OTC, PGM1, MAPRE3, GTF2F1, AMOTL1, UBE2O, NCALD, NOP56, EXOC6, ALDOB, GTF3C5, CFAP298, ABHD16A, UPF3B, DUT, IPO7, HMOX2, MTG1, MTR, C1orf226, RPL26, METTL3, NCOA7, SUMO1, ELOVL5, KPNA6, NCAPD2, ATP6AP2, TIMELESS, WASHC3, EPDR1, CDC42BPA, LRP2, DCDC2, INSR, NSFL1C, UBQLN2, VPS28, CEP57, LRBA, TOMM70, TRIM13, APBA1, DDI2, UXS1, EHHADH, ANKRD13A, DNAJA2, COX7B, RRP12, GMPS, CC2D1B, PURA, ANKMY2, NADK2, TNPO3, FOXA3, NEDD4L, TINAGL1, NOLC1, CHCHD1, DHX16, UTRN, ESRP2, TMEM209, PPCS, KIF11, DNAJC12, TACO1, FES, CFI, PLIN1, RIOX1, GTPBP10, APBB1IP, NDC80, UBR4, TERF2, SYF2, NEU1, KIF12, MRPL41, GIPC1, COPA, IGBP1, KYNU, RANBP1, MRPL34, F11R, AIFM1, CDKN2AIP, MLIP, SF3B2, MYO1E, CDK9, GGCX, NME3, LPCAT1, CROCC, GLDC, PDK3, VAT1, NSL1, CYB5B, G6PD, TTC9, SPCS1, SGPP1, RNF20, C1GALT1, TRIM24, STARD10, SPAG1, MRPL53, TRIM32, DHRS2, TMEM177, RUFY2, ASB9, MRPL9, NUDT1, ALDH8A1, TTPA, IMPDH2, DNM3, PRDX1, TP53I3, STXBP6, LGALS3, SLC25A30, DFFA, CRIP2, TMEM167B, MRPL15, CYGB, USP48, TXLNG, SNX30, DENND2B, WDR43, MSH6, COBL, GSK3B, PLCB3, DTX3L, PDE4DIP, PDE7A, NDC1, NOAZFP, BAG2, TRAPPC13, HECTD4, RTRAF, LIPG, AIMP2, SVIL, PSMG1, MRPL30, NUP214, ARHGEF10L, IGSF8, MYO1C, FAM3B, COX18, IDUA, LGALSL, PLVAP, FLCN, FGD6, SSB, AP5S1, MAP2K2, SMC4, SLC13A3, S1PR1, POLD2, RDH16, SERPINE1, GPI, CDIP1, CYP2E1, SMPDL3B, IQGAP2, OTUD4, GNAI1, TNS1, CTSD, ACSL6, MRPL32, STMN2, ARMH3, MTHFSD, SEC14L2, SRC, RPS19BP1, GLS, HGH1, C5orf24, HAUS5, FCGBP, MRPL19, ADGRG6, PDGFRA, SMYD2, HMGN5, ATP6V1G1, PMM2, DNMBP, DNAJB6, EXOSC10, ATP6V1D, SNTB1, STARD13, TRIP13, TIFA, INPP1, EPS8L2, TRMT61A, MT-ND4, ARHGEF5, MTIF3, PPP6R1, SH3GL1, ECSCR, ANKFY1, METAP1, SORD, CLCC1, HBZ, PLAA, ATP7B, GNPDA1, ARCN1, HAUS1, MEST, SNX15, ANGPTL3, WWP1, NUDT6, PAPSS2, TCOF1, ATP6V1A, TRMT6, UHRF1, RPL31, VPS16, PEX11A, MRPS18B, MRPL1, ESRP1, MLLT1, DCPH1, NUMBL, C1orf50, LENG9, SWAP70, UGT1A9, ASRGL1, SULT2A1, MAT2B, MSH2, PGK1, VAMP8, DNPH1, CDA, HSD17B10, TAOK2, RPL22L1, DDX41, AP3B1, NAP1L1, TBCD, PTGES, CORO1C, OAT, ENO1, HSD11B1, UBXN1, PPID, MOXD1, COPB1, LYPLA2, CMBL, REEP4, TYMS, DAAM1, MAPK8, CDK5RAP2, UBR7, UTP6, HMGN1, MTA2, COX7C, FGF2, PHF6, CRLS1, EPN1, MAST4, SSRP1, CHMP7, GINS2, FNDC3A, KIF4A, LRRC8A, IGSF1, MRPS28, NDUFA13, MRPS30, TBC1D8B, NCBP1, RBBP4, APP, GABARAP, CHMP4B, TBX3, LARP1, HAUS2, ARID3A, NUCB2, ACSF2, PEG10, RBP7, SMARCD2, POLR1C, PLSCR3, ESS2, PEX13, MRPL54, MRPL45, NFS1, MGAT1, THOC2, KIF16B, CNTROB, ORAI1, TAX1BP3, SPATS2L, NECTIN3, PARP9, IPO9, CLCN7, PGP, LDLRAP1, RPL7A, SUN2, PGK2, BCAT1, SELENOW, HSPG2, SH3BP5, UBE2G1, TOP2A, INSIG2, GPC1, RCC1, PIGK, THRSP, RABGGTA, SLC15A1, GNE, ALAS1, ABT1, COX7A2L, CALCOCO2, ANG, GLS2, APC, SMC2, UBE4B, HMCES, HABP4, THUMPD1, CDK17, RTCA, GOLGA7, ITPRID2, SNX8, NT5C2, TM9SF2, MAN2C1, PYCR3, HSPBP1, UGT1A1, RNF13, ATOX1, AACS, CDC37L1, LRIG1, ADAP1, RNF40, SLC35C1, SH3BGRL2, PTCD2, TOMM34, HAT1, KNTC1, SGSH, SEH1L, FAM76B, PHYKPL, KIF1C, RBL2, ESF1, ARSD, MRPL57, SYNJ2, FILIP1, FERMT1, THOC7, TMEM160, ANXA4, RAB3GAP2, MTHFD1, CCDC43, AGO2, CDK4, COL28A1, ACOT11, LPCAT2, PCMTD1, ACBD6, GNAZ, UBE2L3, STX10, CDH2, CFL1, PHF10, LPIN2, MCC, TSEN15, DERL2, CCNT1, AIMP1, HUS1, CETN2, GLUD1, HMGXB4, CS, HSD17B4, CTNNB1, TMEM245, MRPL40, MRTFB, ABCC2, NPL, MYO19, TFE3, NDUFA8, MAP7D3, POLR3C, NCAPG, TMED7, RAB3GAP1, PDCL3, COX11, VPS41, ZYX, ACOT7, PREB, API5, NOC3L, PLD1, RUVBL1, SYAP1, C3, FMO5, CSNK1D, NDUFB7, PPL, EPHB4, FSAF1, EPS8L3, COX20, CTNND1, MACF1, NCAPG2, HECTD1, NDUFS5, PLSCR4, LSM6, GDAP1, IL6ST, SUPT16H, RAB27B, GPHN, DCTPP1, HPS6, MAPK13, ERBB2, CUL1, PTBP2, PPP3CB, NR3C1, CAMK1D, MRPL51, ADH5, MRPS17, EPHA1, POM121C, PRRC2A, KCTD9, SLC35H1, PDE12, UBLCP1, TM9SF3, AP3S2, OMA1, TRIP6, NAGS, ZMPSTE24, LMO7, ANKH, NOP10, ABHD10, PLPP6, ABHD3, MCM4, MBTD1, TPP1, PCSK9, SPCS2, MAP3K20, MIER1, ACOT9, ARAP1, SLC27A3, GEMIN2, EIF4E, NOP58, DYNC1LI1, TOR1AIP2, USP15, SERPINA5, AUTS2, FURIN, UGCG, THOC5, SCYL3, RNASET2, CPTP, GGH, MED20, ZFYVE27, PRODH, DHX32, CASP6, SHB, TNFAIP2, SLC27A5, EIF2B5, MLX, ACACB, PEX12, NOM1, ARPC5L, ABCC11, CDIPT, FGFR2, SLC6A12, CINP, SNU13, LRWD1, NCAPD3, MRPL50, ACAA1, MRPS24, HSPA14, MARVELD2, GSTA4, PAG1, SEC23A, PLEKHF2, BTN2A1, KXD1, FNTA, SMPD4, RNF167, CDK1, CASKIN2, AGPAT2, DNAJC16, EIF2B4, HDAC1, ITGA5, OSBP, TMEM126B, MRPS22, MRPL3, DCXR, NSMCE4A, PCK2, UPRT, IREB2, CYP4F22, PATL1, SEC24B, HECTD3, OGA, CLTC, KCTD3, PPOX, RAB3IL1, ODR4, PRIM2, PRKACB, EXOG, INTS4, MARVELD3, MCM5, NDUFA7, FBXL6, PROSER2, CYP2S1, CEACAM1, DNAJB14, HSDL1, SLC5A6, NSMCE3, DOP1B, CAPN5, MRPS27, VNN1, SDC1, TRMT112, UGT1A4, TRIM27, ADSS1, ZCCHC17, TMLHE, TTL, USO1, WASHC2C, CTSO, MRPL28, ZDHHC20, JPT1, POLE2, NUP35, COQ7, AGPS, ALDH3A2, ABCF2, SPIN1, BCL2L11, GLMN, NRDC, SYBU, ELOA, MRPL58, LCMT1, HDHD3, DLGAP4, PLP2, C1QBP, ALPL, RRP15, CHMP1B, VPS53, ATAD3B, KIAA0319L, CIAO3, MAN2A2, SMC6, NUDC, IRF2BPL, GYG1, GRB14, RWDD4, AOX1, RASIP1, ECI1, GPC3, KIAA1671, RAB32, DMAC2, CTNNBIP1, ARG1, MARK2, RPS3A, FBP1, MCM3, NAA16, NDUFAF2, ZNF598, PHLDA1, BLTP3B, PRXL2B, NMNAT1, ME2, FHL1, CBR1, RTCB, QPCTL, GORASP2, NME7, OTUD6B, ARHGEF2, MLEC, MRPL11, KIF23, CLUH, ANTXR2, POGLUT2, PSME3, SUGCT, RAP1GAP, QTRT2, GNG4, HPD, NDUFS6, MRPS7, GPT, NDUFA9, STX2, MRPS34, SDAD1, THRAP3, C1orf116, MRPL48, REXO4, INTS13, DUSP23, ERLEC1, TBC1D15, PTPN1, SH3TC1, USP13, VPS13D, MRPS16, PLXNC1, NUDCD2, SDSL, MRPL14, DNAAF5, ANK3, RPL8, ACSL4, NUP205, H1-4, CDC34, IDNK, POLA2, RPP25, IGFBP4, CALCOCO1, ADH4, LDLR, MT-CO1, UBE2H, EPHB2, TTC39C, USP28, RARS1, SIGIRR, USP39, MKNK1, MRPL24, ALG13, MSI1, MRPL37, SGCE, DNAJC1, TBC1D20, MIGA2, TRIM71, MRPS31, UCKL1, SPI1, PARK7, RIOK3, KCTD21, PRKD2, HPN, RNPEP, GLB1, NUP160, THNSL1, HPGD, STAU1, DNASE2, UFSP2, PITHD1, AR, CIB1, SEC11C, SMARCE1, CAP2, PTMA, COQ5, MBNL2, PNPLA2, DGKQ, TTC4, GBP7, LAS1L, HIP1, KLHL36, PAGE4, SPAG7, VCPIP1, RPL15, PGD, DHX8, SETD6, ARHGAP10, PARP10, STAT5B, ACE2, EZH2, CIP2A, ANO6, MRPL22, CXADR, RHOG, ZC3H11A, RPS15, KIDINS220, PFKP, POLE, PFDN6, TMEM219, LARP4, DDX49, MCM2, MALSU1, FAM20C, N4BP1, TNFAIP3, GPM6A, HS2ST1, USP4, ACSL5, AP3S1, FAS, ITGA6, MT-CO2, SPINT1, BTF3, RRBP1, H2AC21, ABCB4, KIN, SDC2, SERPINB8, SZRD1, DLG1, HMBOX1, ZFR, MGRN1, FRK, MBP, GRHPR, STBD1, STAG2, UGT1A7, VIRMA, RHEB, PPA2, MTIF2, RPUSD3, SGPL1, DMGDH, CYP1B1, CTPS2, HEXB, NUDT9, VIL1, EIF4EBP2, MRPS23, SLC41A3, ATP6V1H, MKI67, SNED1, TSLIG3B, CYFIP2, SLC35A3, DNAJA3, FAM91A1, PDCD2L, TMED9, XPO7, LRRC1, HDLBP, BOK, CUX1, DCUN1D5, PSPC1, PPP1R21, ADH1B, TMED2, HPS3, AP3D1, USP7, ACP2, CDH1, DDB2, PEG3, CBX5, NAP1L4, ABCC4, PCDH1, HPR, HADH, CYRIA, DKC1, MMS19, PRIM1, HIF1AN, ADCK5, TELO2, RPL35A, TOP3A, PAFAH1B1, LYSMD2, APOC4, C2, UNK, MERTK, RNF25, GLOD4, ATP6V1C1, LRP1, GPN1, ZDHHC14, KCNJ8, TSG101, PRORP, AZI2, COX7A2, GSPT1, RGN, BCL10, PDCD11, ANAPC7, GSDME, CCDC137, MRM3, NDUFB8, MAP3K5, KLHDC2, TGFBR3, LARP1B, TGM2, NOP16, COPZ1, MYDGF, IQSEC1, GLTPD2, C1GALT1C1, PPP1R18, HSD17B2, EFHD2, REL, IRF2BP2, ASGR1, NOPCHAP1, MCM7, MRPS35, BYSL, GLTP, TMUB2, GYS1, ARSF, SLC9A7, TSC2, WDR46, SDF4, GFPT1, RPS27L, SLC2A6, PDLIM5, RPUSD4, RPL30, MRPS26, NFATC3, FAM110C, ART4, RAB34, PPA1, LUC7L3, GOLPH3, MLXIPL, CZIB, ADCY9, PLIN5, IPO13, SIRAL1, OSBPL9, WNK1, ARL5A, SAP30, RABEP1, NPEPPS, BCL2L1, TLR1, ITPR3, CLDN5, RAB9A, DDX28, ATAD3A, BIN1, FRMD8, PSMG2, RPS6KA1, DNAJC11, HEPACAM, PLA2G2A, GBE1, GSTT1, SERF2, RPL6, PLEKHA4, PNN, ISCU, LRRC47, MRPL27, EIF4G3, CHORDC1, UBE2T, VMA22, MEMO1, LEPROT, TOE1, GTPBP3, WEE1, CRTAP, RADX, SEC23IP, MOCS3, MOSPD2, CRYM, GRK3, C6orf89, UBE2J2, CEBPG, C2orf69, PTPRJ, NEK3, MCAT, CFLAR, PSIP1, MRPS6, B4GALT1, NDUFB1, HAUS4, ACSM2B, MRPL38, CHCHD7, LSR, PRC1, MRPL20, CTSB, RPL26L1, FTSJ3, ABCB1, ATP6V0D1, RAB27A, MAPDA, MRPL44, TMEM102, ADH1A, ARL5B, GPN2, APAF1, MRPL35, SMG6, CCDC97, IL4I1, MRPL43, CD209, VNN2, MRPS15, NUCB1, PTCD3, ARHGEF28, SIRT5, SMARCC1, ACSS3, UAP1L1, MLYCD, MINPP1, TMEM143, SPRYD7, MRPL23, ACSS1, DTYMK, NASP, SLC12A2, TMED10, DAB2, HTATSF1, D2HGDH, TUFM, ABHD6, PGCKA1, NUBP2, SACK1G, GCLC, DNAJC2, CASK, METTL26, ACYP1, DEGS1, NFATC2IP, EVA1A, LAMB2, MRPL39, GLYR1, RPAP3, SKIC3, GTF3C1, RALGAPA1, TRIM5, ZNF277, HAGH, ZNF444, GNPAT, CNOT6L, ARSB, FAM120C, RFC2, RFXAP, TUBA4A, PFDN5, LIMK1, JMJD6, MRPS18A, MPG, DDX10, ADGRL4, RAD54L2, CDC27, CEBPA, CTPS1, SOWAHB, FPGT, AMACR, AP5Z1, CDH5, RUSF1, XPO1, GAN, MINK1, CMC1, MAB21L4, CCDC134, LYRM4, CLCN3, IFT140, ARFIP1, NFKB1, DNAJC13, ACSM5, GNAQ, RFC3, MID1, SELENBP1, WDR24, BNIP3L, RALGAPA2, P4HA1, BAIAP2L1, MKLN1, RABGAP1, PPP1R13B, NOP53, DYNC1I2, VEZT, TFRC, ARHGAP12, HP1BP3, CYP7B1, TCAF2, LZIC, SH3BP4, BRF1, SPCS3, UPP1, CERS4, GTF2F2, SMYD3, PTPRG, PANK4, YTHDF3, WBP2, TXLNA, CRYBG3, CHST13, ARID1A, STOM, ARIH2, GOT1, ATP6V1F, POLD1, JUP, APBB2, SDC4, PTK2, SLC9B2, GNB1L, RAF1, CTNNA1, MAGED2, TJP3, EGFR, EXTL2, STK26, SARDH, FAM50A, EIF2B3, SETD7, SIRPA, GCAT, ETF1, VRK1, UGT1A3, UBL7, SCYL1, BRCC3, FBXO31, FITM2, EDARADD, GAR1, DR1, VWA5A, FOXRED1, CDK6, GSKIP, PFN1, NUDCD3, MGLL, STUB1, CARS1, XPNPEP3, FAM169A, AVL9, TK1, LYSMD3, ADGRL2, ZSWIM8, TFB1M, ASNS, RAB6A, PCBD2, PDF, PPM1H, BCS1L, MPI, ITGAM, MIGA1, RAD1, ZZEF1, FXR2, COX6A1, ZC2HC1A, SH3GLB1, TXNRD3, MMACHC, PANX1, IGF2BP2, RACGAP1, PLAAT3, PLBD1, SETDB1, PHYHIPL, LGALS1, CSE1L, CTNNA2, RPL23, PAPLN, USP10, PFDN2, CCNYL1, S100A13, PFN2, TREX1, TAB2, GALM, PRPSAP1, MRPS18C, MTTP, GTF3C3, SMARCC2, PSMD9, RUVBL2, RTF2, SMARCD1, UQCC4, RENBP, OVCA2, LMTK2, UNC13C, DCUN1D4, MMAA, TEK, ERCC2, PPP4R2, P3H1, CCDC88A, STARD7, VBP1, FAT1, SLC23A2, TEX264, TUT7, CEMIP2, RBIS, RAB11FIP5, SMARCA4, FBL, BOD1, PYROXD2, NUP88, ZDHHC13, GPC6, FANCI, A2M, DNAJC7, RBBP7, ALDH1L1, TTI2, ZCCHC9, MAP2K1, MCRIP2, NOC4L, HDAC3, MAZ, IGF2BP3, CDKN2A, FKBP5, RABGGTB, HGD, TM4SF5, ELMOD2, SPP1, MATN2, NOL9, USP34, MOCS2, ADSS2, DXO, ABLIM3, RAB42, AFTPH, SRPK2, MRPL4, MIEF1, MAP3K4, BORCS5, NANP, ITGA2, RPL9, CEP131, CD36, MME, CASC3, NHERF2, DENND4C, KIFC1, UTP14A, BRI3BP, LIMD1, NDUFB9, SEC24D, PRTFDC1, ZC3HC1, DCAF13, ALDH3A1, ATP6AP1, GADD45GIP1, RABL6, MYO1D, SLC22A3, RBM47, NAV2, MCM3AP, STK24, PDCD10, BIRC6, PKM, AMDHD1, ERICH5, RALGPS2, PRPS2, TPX2, COA3, PIGS, STRN3, DPP4, NDUFS4, LURAP1L, HUWE1, TRIM22, CHN2, THOC1, MTAP, DDX21, MAL2, POR, MLH1, UROD, CPPED1, UBE3C, MYRIP, FNTB, XDH, KRT1, TSR1, H2AX, ARSL, MCM6, MRPL17, GNG10, SPPL2B, ATXN2L, NDUFA10, RFC4, COX14, PHF8, PEX14, DSN1, MCMBP, ANXA13, RANBP2, PRG4, MTSS1, DNAJC8, AGMO, PIGU, GART, CDKN2C, KDM2B, COPRS, PPP2R5E, GSTM4, BUD23, KMO, PREX1, FHIT, CA5B, NR2C2, DNAJB9, SMOC1, IL1RAP, AS3MT, CHM, WRNIP1, SSBP4, CES2, LBP, GPAM, RRM2B, RRAGA, KANK3, INTS2, PLOD1, SQLE, PBK, SACK1H, RFC5, BCAP31, STK3, WDR44, GNG11, NCOR1, UFL1, FAM20A, UCK2, AAGAB, ATP6V1B2, KDM5C, SSR3, NCBP2, LPIN1, TDP2, CPNE8, SLC9A6, ATP6V1E1, SPAST, COPG1, GPKOW, CYP3A4, AQP9, ATP13A3, HIBADH, SMAD3, DOCK1, PDCD4, ZWILCH, RPL23A, HK2, NFIA, AFG2B, ATP1B3, DNMT1, PHLDB1, EIF4G2, PFKFB4, RPL14, GAA, STAT5A, RAB29, CALCRL, PACSIN3, VPS37A, SYNE1, TIMM8A, AP3M1, ADPRS, FABP3, UNC93B1, CHEK2, EPB41L2, TPRG1L, CNST, STAU2, IDI1, MYO1B, C5, HMGB3, RSF1, NUTF2, MMUT, FBXL20, MRPS10, CRP, POLE3, ALAD, ACO1, UTP18, VKORC1, EHBP1, LAMA5, MT-CO3, HPS1, STXBP2, NHEJ1, NT5E, GPX7, HKDC1, ANXA11, MRPL13, CRBN, ITGA7, EIF2B2, HOOK2, RB1, MRPL52, NCLN, PRKAR1A, STMN1, EFHD1, ACOX2, AGO1, TMBIM1, PTPRF, NUP62, DDX52, AMPD2, NGDN, TK2, ZBTB20, ECI2, FAM114A2, SLC7A2, ARMC10, HDDC3, SMC5, CAND2, AKR7A3, FLNC, RRAGC, GALNT2, RAB14, SDS, SPARCL1, MRPS33, NKRF, ASAP2, ROCK2, SLC43A3, NDUFA3, COX5B, PITPNA, TSEN34, TCP11L1, ARRB1, SSR4, NUBPL, EEF1G, EIF4E3, ENO2, LACTB2, WAPL, MRPL18, RRAGD, NARS2, STK25, NTHL1, NIT1, RPL19, EEF2K, PPM1G, SEC31A, AK2, NUSAP1, KPNA2, SLC2A13, UBE4A, WIPI1, F11, COQ8A, ASF1A, SMIM12, NUP50, VARS2, ARHGAP42, DTD1, COBLL1, PHF11, GLT8D1, DECR2, H1-10, ZNF512B, ADSL, IFT122, MICU2, ITPA, POLR3F, AQP11, MRPL49, PLCG1, PAH, AFG2A, VPS11, METTL14, RAP1GDS1, SPAG9, PET100, SYT1, MRPL46, TMEM230, MTRF1, SHPK, MUL1, ACADVL, RHOT2, SLC1A1, SFXN1, SMG8, YAP1, NUP43, GATAD2A, POGLUT3, DPYD, PSMF1, NUBP1, AAK1, PRKAA1, DRAP1, SERINC5, RAB10, ABLIM1, CSDE1, PARD3B, PFDN4, GAMT, UBE3B, MAP2K4, MIS12, INPP5A, CHTOP, TAF15, FZD8, P4HA2, EDC3, ALG1, PGS1, CTSS, CLK1, NSMAF, ATP11B, MICU1, ANLN, ATIC, RPL13A, IRS1, PRKCA, ATG9A, SHOC2, C3orf38, MCUR1, GZMM, GINS4, VPS18, RAB1B, TSLIG1, PEX2, HABP2, CWF19L1, POLD3, MDC1, CMIP, CRYZ, CCDC6, STX12, RRAGB, ZNF845, MTX3, FEN1, TCEAL1, ATP2B2, ATG2A, AGFG2, COPB2, LIX1L, DCTD, LAP3, SFXN2, TARS3, BPNT2, TACC1, NUP42, LAMA3, CAMK2D, GDA, MEA1, S100A14, FARP1, NAGPA, SH3D19, RAB20, CARHSP1, SIPA1L3, GNA11, MMRN2, PIGG, NOP14, PCNA, BACC1, EPS15L1, HCFC2, PRKAA2, CCT6B, CYP2C9, DSG2, FMO3, SHROOM2, MRPL16, GLUL, TMEM192, GPC4, ETV6, XPR1, SLC6A11, HAL, NFIX, CKAP5, NCBP3, RFTN1, ENTPD8, NCAPH2, MRPS25, ITPKC, RAB30, PAK2, UBA1, RPTOR, ABCG2, VMA12, TARBP1, RPA1, NEMP1, HOOK1, HEATR3, TMCO4, GTF3C6, HSDL2, CLTA, ABCA2, ECE1, TRAPPC12, FOXRED2, PARP2, PCOLCE, CRK, NMT2, PPP1R9A, KCMF1, ABCA1, AKAP8L, EPCAM, NAA10
Column: 13059_2024_3382_MOESM3_ESM.xlsx-S3e_QTL-protein

Paper: PMC11472442
